Paper: PMC11951854
Gene lists read by software from the paper's tables and supplementary files (Rummagene). Names were converted to human gene symbols, whatever the organism studied; row order is not kept.

Column: NIHMS2023070-supplement-MMC1.pdf-0-Unnamed_0
Genes (13): SCGB3A1 TNNI2 MYOZ1 C19orf33 RASSF2 UTY CYTIP PRSS36 IFNG SDS CCL18 DDX3Y KDM6A
